Paper: PMC10638297
Source: Rummagene, which extracts columns of genes from supplementary tables. Genes are given as human symbols even where the study used another organism, and not in the table's order.

Column: 41419_2023_6259_MOESM5_ESM.docx-3-Protein_name
Caption: For transient transfection, small interfering RNA (siRNA) specifically targeting TAK**1**  Supplementary Tables
Genes (14): ACTB ACTG1 DDX1 DDX3X HNRNPH1 HNRNPH2 MYH10 MYH14 MYH9 MYO1D RTCB THRAP3 USP4 VCP
